Paper: PMC10920751
Gene lists read by software from the paper's tables and supplementary files (Rummagene). Names were converted to human gene symbols, whatever the organism studied; row order is not kept.

Column: 41467_2024_46492_MOESM4_ESM.xlsx-Fig_4E-Gene_name
Genes (7): GNG13, IRAG2, TAS1R3, NREP, GAPDH, CHAT, AVIL

Column: 41467_2024_46492_MOESM4_ESM.xlsx-Fig_4I-Gene_name
Genes (5): GAPDH, UBASH3B, IGFBP2, FOXO1, EYA1

Column: 41467_2024_46492_MOESM4_ESM.xlsx-Fig_6G-Unnamed_0
Genes (5): NREP, PTEN, IRAG2, AVIL, GAPDH

Column: 41467_2024_46492_MOESM4_ESM.xlsx-Fig_S4D-Gene_Name
Genes (8): TAS1R3, GNG13, NREP, AVIL, ASCL2, CHAT, IRAG2, SUCNR1
